Paper: PMC7844258
Gene lists read by software from the paper's tables and supplementary files (Rummagene). Names were converted to human gene symbols, whatever the organism studied; row order is not kept.

Column: 41598_2021_82284_MOESM4_ESM.xlsx-Annotation-Input_ID; 41598_2021_82284_MOESM3_ESM.xlsx-Annotation-Input_ID
Caption: analysis revealed upregulation of “fluid shear stress and atherosclerosis” (hsa:05418) (Fig. 4C, Supplementary Table **S3**)  Supplementary Table S3
Genes (531): IL18R1, UNC5A, SLC9A9, TTC39C, HSD17B11, MIDN, ARLN, C7, CXCL11, PGM2, BBLN, PTGS1, ERO1B, TRIB2, INAFM2, HIVEP2, SPATA7, NTPCR, PDE4B, PKIG, FGF11, CHAC1, THBS2, DUSP23, LXN, PPIL1, CMIP, KLHL3, TTYH2, FOLH1, SUSD6, SERTAD1, ATP5F1E, LINGO2, HERPUD1, LRFN1, MBD4, EBPL, TBC1D15, DNAJC3, MYO7B, SLC22A17, CPE, HIC1, TLCD2, B4GALNT4, SNCAIP, MYCT1, PTGR1, CPQ, CTTNBP2, SLC2A1, GNG11, RPL35A, PLCL1, LOX, HFE, METTL9, SORD, LAYN, CTSF, TAGLN, SETX, PACS1, ANGPTL4, ARHGAP28, BNIP3, GPR17, PGM1, TM4SF1, SBNO2, MGST3, PLPP6, SLCO2A1, NOTCH3, ZC3HAV1L, KCNAB2, FOXC1, FHOD3, PNP, KLF10, LDAF1, RPL39, CXCL12, CYBA, BDKRB2, TMEM235, HSD3B7, SERPINE2, IL13RA1, CCNG2, UGCG, CASP1, GYPC, DERL3, TNFRSF10D, FAT4, ANO3, BACH1, PTPRU, BACE2, GINM1, ENDOD1, ZNF554, OBSL1, SLC22A31, OPRL1, C6orf132, LIMS2, RPS6KA5, SEPTIN4, SP110, CEP290, RORA, CHSY1, METRNL, CITED2, SF3B6, TRANK1, CLMN, SRPX2, NOX4, LAMA2, GABBR2, DDIT3, ASRGL1, CC2D2A, CDH15, RPGR, GALNT15, FKBP2, MOCOS, BZW2, POPDC3, CERK, TGFBI, SPOCD1, IL1R1, PCDHGB7, STOX2, PIGA, EDEM1, SH3RF3, HOXB4, OSMR, SERPINB9, CD24, GMDS, NEFH, CD36, GIMAP8, HOXD8, UGP2, ERMP1, CXCR4, HSP90B1, SHF, HYOU1, CPXM1, RNF144A, SYTL4, DNAJB11, IRAK3, LRRC32, TRAPPC6A, VAT1L, GDF6, HGF, NUDCD1, EPB41L4A, DNAJB9, SDF2L1, PJA2, TPT1, VLDLR, IL3RA, XYLT1, TNFRSF1A, CSGALNACT1, RSL1D1, RPS3A, HSPA5, NNAT, VSTM2L, PIK3R1, NUAK1, NPDC1, BTF3, MAF, INPP4B, FAM174B, SERPINA3, SYNPO, NDUFB5, GPIHBP1, RFX2, SEL1L, NXPH3, CA12, MARCHF9, E2F8, FBLN7, PAPPA2, STAT3, NPIPA8, DPYSL4, PELI2, TENT5A, PDLIM1, ASNS, ANGPTL2, SRGN, TGFBR3, CCDC71L, SPARCL1, PIM3, RAB11FIP1, ADAM28, SH3YL1, FSIP2, HTRA1, SPRED3, KRT8, CD93, AK4, GJA5, TLL1, SH3BGRL2, SIPA1L1, EPHA4, LEPR, BCL6, LDHA, C1RL, ABHD17C, SRRM3, BDNF, DIXDC1, ACVR1B, DDR1, CRELD2, ATP2C1, MXI1, CEBPD, EGR1, INHBA, PDK4, ADGRA2, NUCB2, LRRC56, SLIT3, MANF, MYO1E, EIF3E, CHST1, ELFN1, BLCAP, VAMP4, CRELD1, RPL9, VCAN, PSAT1, PCDH7, PCDHB2, ATF4, GMFG, WSCD1, ZNF75D, APBA2, CCND2, NOTCH4, TRAF3IP2, JUNB, ACTRT3, H6PD, SRPX, NUDT16, TES, PRXL2A, SCAI, CPT1A, TCEA2, MPZL2, GNA14, MTHFD1L, THBD, VASH1, ADAM12, BLOC1S6, HEXA, MGP, LRP1, SLC1A1, VEGFA, DTX3L, ISOC2, C1S, RGCC, SPRY1, DYNLT5, SLC7A5, IMPACT, C14orf132, FN1, SLC4A5, DNAH11, AAK1, SLC16A2, IQCB1, PCDH17, CANX, GPX3, PLSCR1, CCDC7, ZNF667, DLG1, CADM3, SPIDR, ZNF292, ZFP36, RBIS, PPIB, CREG1, GBP2, MMD, IL6ST, SMIM3, ADM, ZNF395, STMN3, IL6, SMAD7, ALDOC, MTHFD2, SH2D4A, DYRK4, ID1, JDP2, ZNF776, IFITM2, ZFAND1, PPARG, LEPROTL1, AARS1, AFF3, HPSE, ERP44, MAN1C1, CARNMT1, PROS1, MDK, HSF4, SNAI1, LIMCH1, SNRK, VEGFB, ADSS1, FAM162A, PLAC8, SLC39A10, ETS2, MAFF, NAMPT, RAB3C, PRKAR1B, TANC2, HCFC1R1, MANBA, LIPG, NEK6, ITM2B, ESD, NNMT, ARRDC3, SIRPB2, ITGB3, ITPKC, AGFG2, NREP, OSBPL10, ALG5, ARSA, DUSP6, BMPR1B, POSTN, STC2, P4HA1, ACER2, NOL3, TMEM37, APCDD1, SEC11C, PPP1R3G, KLF6, ST8SIA2, ERRFI1, TUBB3, RPL24, EDN1, MYL9, SPCS3, IER5L, COL5A1, IFITM3, CHST2, SELP, SLC35B1, ADAMTS15, NAV1, ADAM23, SOCS3, PTPN13, KIF26B, CNTNAP3B, TSPAN15, TMC6, CNTNAP3, WDR54, SPAG4, SLC25A37, ABCA2, NPAS2, GAPDH, SULT1C4, PCDHA3, CYP1A1, GGCT, DNAJC6, MMP11, CBX2, KALRN, SDC2, SGIP1, GPCPD1, MARK4, SMIM26, CCDC85C, MRTFB, LAPTM4B, SNAPC1, FAM161B, ANTXR1, SEZ6L2, SENP7, C1QTNF1, ADM2, ARID5B, AKR1C2, REV3L, HSD17B2, CPA3, OSTC, MS4A6A, ZNF853, FAM107A, ARRDC4, SYT17, C1R, NYAP1, CAMK2D, SIAE, PPFIA4, ABCA1, ARSG, VWA5A, TNR, PTEN, HOXA11, RHOU, MRAP2, AFMID, TMEM50B, PPP1R3B, MMRN1, SYCE1L, UGGT2, PODXL2, SARAF, SPHK1, SVBP, PDK3, LYRM1, SYF2, CXCL2, MAD2L2, CDH2, PDIA4, UPP1, FOSL2, CFI, VWF, MEGF6, JAK3, CHPF, CTHRC1, FAP, HAX1, FAM43A, RSL24D1, RNASE4, PARP16, ACKR1, EIF2S2, IER3, SELENOK, SPTLC3, CCSER1, SIPA1L2, EDIL3, SQOR, NHS, ZNF804A, GSTM3, OSBPL6, ATF7IP2, HSDL2, STK24, KIAA1217, KCNMB4, SLC38A1, GIMAP4, STEAP3, CFAP36, BMP6, TXNIP, PKP4, GIMAP6, DLG3, MAGI1, RPS6, HOXD1

Column: 41598_2021_82284_MOESM4_ESM.xlsx-Annotation-Gene_Symbol; 41598_2021_82284_MOESM3_ESM.xlsx-Annotation-Gene_Symbol
Caption: analysis revealed upregulation of “fluid shear stress and atherosclerosis” (hsa:05418) (Fig. 4C, Supplementary Table **S3**)  Supplementary Table S3
Genes (533): SLC39A10, HYOU1, INAFM2, HGF, PGM1, HOXD8, PLPP6, SP110, DYRK4, STOX2, LXN, NUAK1, GYPC, FOXC1, ANO3, CITED2, IL13RA1, BMP6, HSD3B7, CFI, ERMP1, PDK4, ACVR1B, TENT5A, SMIM3, GMDS, HERPUD1, ADGRA2, DUSP6, SRRM3, NNMT, HSDL2, GBP2, ABCA1, CASP1, ZNF395, HAX1, IFITM2, C1S, LRRC32, ADAM28, SERPINA3, ELFN1, TCEA2, EIF3E, EGR1, PDIA4, RGCC, UGGT2, SLC1A1, SRPX2, RPL39, STMN3, BMPR1B, ABCA2, MTHFD1L, SIRPB2, HTRA1, SLC35B1, IL3RA, GIMAP8, SULT1C4, ZNF292, DNAJC6, SPHK1, KLF6, ADM2, MAN1C1, BACH1, CC2D2A, MAD2L2, TLL1, CFAP36, AK4, AGFG2, IL6, RAB3C, MARK4, DDR1, SLC2A1, IL6ST, NPAS2, MRAP2, HSD17B11, CYBA, ZFP36, ADAM23, NPIPA8, SRPX, FHOD3, VWA5A, SYNPO, NOTCH4, FOLH1, DLG1, ALG5, FSIP2, PCDHGB7, MBD4, MEGF6, SH3BGRL2, NEFH, LRFN1, PDLIM1, WSCD1, ERRFI1, PJA2, VSTM2L, SMAD7, FGF11, CRELD1, DPYSL4, PIM3, SPIDR, HOXB4, TAGLN, METTL9, PGM2, RPS3A, MMD, ATF7IP2, TPT1, THBD, UGCG, TRAPPC6A, PIGA, ZFAND1, MYL9, CARNMT1, LIPG, JAK3, ARSA, RBIS, GPCPD1, NDUFB5, GABBR2, PCDH17, SDC2, COL5A1, C14orf132, STAT3, ITGB3, GMFG, MYO7B, JDP2, CXCL12, TGFBR3, LEPR, OPRL1, GJA5, DNAJB9, MYO1E, KCNAB2, PPP1R3B, ACTRT3, CREG1, FAM161B, ID1, SLC22A17, ARRDC3, CD36, NYAP1, FAP, ADSS1, SOCS3, BBLN, RPS6, MTHFD2, PTGS1, CHAC1, KRT8, LAPTM4B, TUBB3, NNAT, HIVEP2, KIAA1217, MGP, HOXA11, TM4SF1, SLC16A2, ANTXR1, SERPINB9, MDK, ZNF853, MARCHF9, TANC2, CCDC7, RSL1D1, SELENOK, LYRM1, SPOCD1, ARSG, DNAH11, RPS6KA5, GDF6, STC2, MPZL2, RPL35A, NUDCD1, STK24, FKBP2, PTPRU, REXO5, MAGI1, CADM3, ANGPTL2, SNRK, RNASE4, ITM2B, SIAE, IMPACT, SRGN, CDH15, GAPDH, C1QTNF1, TNFRSF10D, LIMS2, INHBA, OSBPL6, BLOC1S6, C1R, CXCL2, PROS1, SLC38A1, LDAF1, EDN1, SIPA1L2, NOX4, VEGFA, CCND2, GNG11, ADM, ZC3HAV1L, CPQ, ACER2, CPXM1, RPL24, HSD17B2, NTPCR, PDK3, NOTCH3, PELI2, RPGR, ERO1B, CCNG2, HPSE, GINM1, DDIT3, BCL6, TXNIP, PPIB, BZW2, SLC7A5, DERL3, OBSL1, SLC22A31, GNA14, SMIM26, TMEM235, EBPL, TES, JUNB, TGFBI, ZNF667, GPX3, SEPTIN4, GGCT, NUCB2, C6orf132, AFF3, OSBPL10, ARID5B, LDHA, EIF2S2, MOCOS, ZNF554, RHOU, SLC9A9, CPE, SNAPC1, POPDC3, NAV1, ASRGL1, NPDC1, TRANK1, BACE2, CTHRC1, WDR54, PSAT1, OSTC, CYP1A1, OSMR, FAM162A, TMEM50B, SARAF, CERK, CD24, ZNF75D, ERP44, METRNL, TRAF3IP2, MGST3, RNF144A, CNTNAP3B, SYTL4, BTF3, ANGPTL4, IER5L, FAM43A, CTTNBP2, ISOC2, PTGR1, IFITM3, VAMP4, STEAP3, LAMA2, MAFF, THBS2, GPIHBP1, PIK3R1, SPRY1, PPIL1, B4GALNT4, ITPKC, ADAM12, CHSY1, CPT1A, PPARG, SLC4A5, APBA2, KLF10, EPHA4, TLCD2, SPARCL1, CNTNAP3, VLDLR, PPFIA4, MAF, LINGO2, RSL24D1, E2F8, SPCS3, ASNS, VCAN, TTC39C, LOX, DYNLT5, IQCB1, PTPN13, ENDOD1, SPAG4, P4HA1, CBX2, SETX, ETS2, TRIB2, ALDOC, NREP, SQOR, ATP5F1E, DNAJC3, VAT1L, NEK6, MANF, HEXA, ARLN, PCDH7, GALNT15, SEL1L, SBNO2, EDEM1, ESD, MMP11, MRTFB, CANX, LRRC56, SENP7, EPB41L4A, C7, SEC11C, FOSL2, DTX3L, PCDHB2, C1RL, PLSCR1, CXCL11, MANBA, NAMPT, H6PD, RORA, LIMCH1, TMEM37, BLCAP, XYLT1, KLHL3, SCAI, CAMK2D, GPR17, PNP, SEZ6L2, NUDT16, DNAJB11, GIMAP4, TBC1D15, AFMID, FAM174B, ABHD17C, FAT4, SPTLC3, SH2D4A, KIF26B, HSF4, SERTAD1, TNR, PRXL2A, MMRN1, NHS, DIXDC1, ATF4, SIPA1L1, FBLN7, CA12, CCSER1, AKR1C2, NOL3, PACS1, KALRN, LRP1, FN1, PARP16, PCDHA3, ZNF804A, UNC5A, CD93, HOXD1, AARS1, HFE, UGP2, SH3YL1, UPP1, SORD, CHST2, SYCE1L, PLAC8, MIDN, PDE4B, KCNMB4, SYT17, BDNF, GIMAP6, SF3B6, MXI1, DLG3, IL18R1, RFX2, EDIL3, PLCL1, ARHGAP28, CDH2, REV3L, PODXL2, NXPH3, TMC6, CHPF, HCFC1R1, SVBP, SUSD6, IRAK3, IER3, IL1R1, SERPINE2, SGIP1, CRELD2, GSTM3, VEGFB, ATP2C1, ST8SIA2, HIC1, CLMN, MS4A6A, PRKAR1B, CTSF, ARRDC4, SDF2L1, SLCO2A1, CEBPD, SELP, TSPAN15, LAYN, MYCT1, SPATA7, PTEN, CPA3, ADAMTS15, CXCR4, HSPA5, LEPROTL1, SNAI1, CCDC85C, VWF, PPP1R3G, RAB11FIP1, HSP90B1, SH3RF3, AAK1, SPRED3, PKP4, CSGALNACT1, CHST1, CCDC71L, BDKRB2, SYF2, PKIG, TTYH2, ACKR1, RPL9, APCDD1, ZNF776, TNFRSF1A, POSTN, CEP290, SLIT3, SNCAIP, PAPPA2, KDELR1, VASH1, SLC25A37, SHF, FAM107A, CMIP, DUSP23, INPP4B, BNIP3
